Paper: PMC4362700
Gene lists read by software from the paper's tables and supplementary files (Rummagene). Names were converted to human gene symbols, whatever the organism studied; row order is not kept.

Column: v1.xml-Table_1-Unnamed_2
Genes (24): NAP1L5, HERC3, ABCG2, HERC5, ATOH1, GRID2, NUDT9, PPM1K, MMRN1, TIGD2, CCSER1, GPRIN3, SPP1, PIGY, PYURF, DMP1, IBSP, MEPE, SNCA, FAM13A, HERC6, DSPP, SPARCL1, PKD2
